Paper: PMC11327330
Source: Rummagene, which extracts columns of genes from supplementary tables. Genes are given as human symbols even where the study used another organism, and not in the table's order.

Column: 41467_2024_Article_51380.nxml-Table_1-Gene; 41467_2024_51380_MOESM4_ESM.xlsx-supfig08b-GENE; 41467_2024_51380_MOESM4_ESM.xlsx-supfig11b-GENE
Genes (8): YAP1, PPP1R12A, RCC1, NUP85, KRAS, PRPF18, FNBP1, VLDLR

Column: 41467_2024_51380_MOESM4_ESM.xlsx-fig02b_left-geneName; 41467_2024_51380_MOESM4_ESM.xlsx-supfig05c-geneName
Genes (15): SRRT, SMNDC1, LUC7L3, PRPF3, SNRNP70, U2AF2, RBM25, RBM39, SF3B1, CSTPP1, SRSF2, SRSF7, SF3B3, ARGLU1, DDX46

Column: 41467_2024_51380_MOESM4_ESM.xlsx-fig02b_right-Ensembl_ID; 41467_2024_51380_MOESM4_ESM.xlsx-supfig05b-Ensembl_ID
Genes (19): NEDD1, WDHD1, RFC2, CIT, YAP1, ATP6V0A2, RPP40, PUF60, ATXN2, DNM2, DGCR8, PPP1R12A, MAP4K4, RCC1, SUZ12, ERBIN, ARHGEF11, TEAD1, EIF6

Column: 41467_2024_51380_MOESM4_ESM.xlsx-fig02b_right-GENE; 41467_2024_51380_MOESM4_ESM.xlsx-fig02b_right-NAME; 41467_2024_51380_MOESM4_ESM.xlsx-supfig05b-GENE
Genes (20): WDHD1, EIF6, PPP1R12A, DGCR8, ERBIN, RPP40, CIT, SUZ12, YAP1, ATXN2, PUF60, RCC1, DNM2, TEAD1, ARHGEF11, NEDD1, RFC2, ATP6V0A2, MAP4K4, TBCE

Column: 41467_2024_51380_MOESM4_ESM.xlsx-fig02d-GENE
Genes (13): PUF60, CDK11A, POLA1, CEP192, COPS3, MED14, TSLIG1, OGDH, SFPQ, PRPF18, DNM2, ANAPC1, TBCE

Column: 41467_2024_51380_MOESM4_ESM.xlsx-supfig04d-mutated_sf
Genes (6): SF3B1, RBM10, SRSF2, ZRSR2, SRSF1, U2AF1

Column: 41467_2024_51380_MOESM4_ESM.xlsx-supfig05a-geneName
Genes (18): SRRT, SRSF2, SNRNP70, TCF7L2, U2AF2, PRPF3, SRSF7, FOXP2, DDX46, LUC7L3, CSTPP1, SMNDC1, SF3B1, SF3B3, RBM39, ARGLU1, FGFR2, RBM25

Column: 41467_2024_51380_MOESM4_ESM.xlsx-supfig05d-KD; 41467_2024_51380_MOESM4_ESM.xlsx-supfig05f-KD; 41467_2024_51380_MOESM4_ESM.xlsx-supfig05g-KD
Genes (207): PPIG, NSUN2, RTF1, TARDBP, AQR, QKI, PRPF8, AUH, UPF2, DDX6, GTF2F1, FUS, SLTM, DDX1, CNOT7, SRSF9, U2AF2, CPSF7, XRCC5, HNRNPUL1, NKRF, SF1, PA2G4, TRIM56, PKM, CIRBP, SND1, DDX5, RBM17, SMNDC1, KHSRP, NCBP2, YBX3, METAP2, RAVER1, ABCF1, RPS19, RBM3, HNRNPA0, SART3, DDX19B, PCBP1, AGO1, EIF4A3, NELFE, PTBP1, EFTUD2, XPO1, SUCLG1, PPIL4, RBM47, SNRNP70, ACO1, SRSF1, ILF2, IGF2BP2, PNPT1, AARS1, DDX24, PUM2, KIF1C, TRIP6, RBM34, PAPOLA, RBM39, SAFB2, EWSR1, PUS1, NUP35, PARN, XRN2, SBDS, RPS11, PABPC1, EXOSC9, RPS10, HNRNPC, SRP68, G3BP1, AGO2, APOBEC3C, SUPV3L1, EIF2S2, MARK2, NAA15, PCBP2, MAGOH, BOP1, RPS3A, PABPC4, HNRNPM, UTP18, GRSF1, HNRNPD, RBM22, PABPN1, FMR1, KRR1, DDX55, AATF, PHF6, XRCC6, CEBPZ, TFIP11, ILF3, NPM1, AGO3, BUD13, DDX28, BCCIP, ZRANB2, LARP7, DDX51, G3BP2, RBM25, DDX21, HNRNPAB, HNRNPF, DDX52, DKC1, RBM15, PRPF6, XRN1, NFX1, DDX3X, TIA1, TAF15, CSTF2, SRSF5, SRPK2, EIF3G, NONO, FXR2, POLR2G, UBE2L3, DDX59, UPF1, YTHDC2, BCLAF1, AKAP8L, SRSF3, HDGF, GLRX3, CELF1, SF3B1, SSRP1, SFPQ, HNRNPU, DHX30, EIF4B, HNRNPL, SUB1, FIP1L1, DDX27, EIF4G2, FAM120A, TRA2A, MATR3, RACK1, FUBP1, TIAL1, KHDRBS1, ADAR, EIF3A, DDX47, IGF2BP3, HSPD1, GEMIN5, GRWD1, RECQL, EIF4G1, EEF2, MSI2, FUBP3, PPP1R8, AKAP1, PRPF4, FKBP4, AKAP8, WRN, SUPT6H, SF3B4, CCAR1, HNRNPA1, ATP5F1C, WDR3, MBNL1, PSIP1, CSTF2T, DNAJC2, SSB, SNRNP200, RBFOX2, FTO, HLTF, HNRNPK, UCHL5, CNOT8, PUF60, DROSHA, DAZAP1, HNRNPA2B1, ABT1, RRP9, CCAR2, SF3A3, LSM11

Column: 41467_2024_51380_MOESM4_ESM.xlsx-supfig06c-GENE
Genes (37): COL4A4, TTC13, SYNJ1, NUP85, VLDLR, CFAP119, ATP6V0A2, PALM, DNM2, ERBIN, SFPQ, PRPF18, NPNT, SGCD, SCUBE1, SYTL2, YAP1, PROX1, RCC1, INTS8, PUF60, SPTBN5, PPP1R12A, ANK1, TCF7L2, ATXN2, MED14, TMTC1, GPRC5C, MAP4K4, PTPRO, ARHGEF11, ELN, KRAS, FNBP1, RPL18A, CIT

Column: 41467_2024_51380_MOESM4_ESM.xlsx-supfig06d-GENE
Genes (21): SGCD, RPP40, JHY, SYTL2, ZNF577, YAP1, SYNJ1, TMTC1, TTC13, TCF7L2, DNM2, DGCR8, URI1, ARHGEF11, KRAS, SCUBE1, BIN1, PRPF18, SFPQ, NPNT, PUF60

Column: 41467_2024_51380_MOESM4_ESM.xlsx-supfig16a-GENE
Genes (7): TJP3, MDM4, GNA11, PARVG, KIF21B, ANKRD23, MDM2

Column: 41467_2024_51380_MOESM4_ESM.xlsx-supfig16b-from
Genes (8): AKT1, ILK, HSP90AA1, MDM2, ARRB2, CASP3, OCLN, ANKRD23

Column: 41467_2024_51380_MOESM4_ESM.xlsx-supfig16b-to
Genes (8): OCLN, MDM4, TJP3, GNA11, MDM2, TTN, PARVG, ILK
